Source: Rummagene, which extracts columns of genes from supplementary tables. Genes are given as human symbols even where the study used another organism, and not in the table's order.

Genes (6): SLC27A1 SLC27A2 SLC27A3 SLC27A4 SLC27A5 SLC27A6
Column: nutrients-08-00466.nxml--Transporter
Caption: specific knockout models. A brief summary from Kazantzis and Stahl [24] is presented in **Table 1**  Sites of activities of fatty acid transport proteins (extracted from Kazantzis and Stahl [24])FATP1FATP2FATP3FATP4FATP5FATP6

Paper: PMC4997379
